Gene lists read by software from the paper's tables and supplementary files (Rummagene). Names were converted to human gene symbols, whatever the organism studied; row order is not kept.

Genes (10): SHPRH, YME1L1, BCL7B, CORO1B, ELOVL1, PCSK7, TMBIM6, PPP4R2, ENOPH1, IDUA
Column: btab050_supplementary_data.pdf-11-Gene_name
Caption: **Supplementary data**  Click here for additional data file

Paper: PMC8337008
